Source: Rummagene, which extracts columns of genes from supplementary tables. Genes are given as human symbols even where the study used another organism, and not in the table's order.

Genes (7): ARHGAP23, FBXO11, MTHFD1L, NAXD, NFASC, PIGH, VAMP2
Column: 13148_2023_Article_1438.nxml--Gene
Caption: net regression model selected 1505 CpGs associated with parity (top 10 shown in Table **6**)  Top ten CpGs associated with parity as selected by the elastic net model based on variable importanceVAMP2ARHGAP23PIGHCARKDMTHFD1LNFASCFBXO11

Genes (1404): A1CF, AASS, ABCA4, ABHD17A, ABHD3, ABI3BP, ABL1, ABTB2, ACAN, ACMSD, ACOXL, ACRBP, ACSBG1, ACSS3, ACTL6A, ACTN1, ACVR2B, ADA2, ADAM19, ADAMTS16, ADAMTS2, ADAMTS6, ADAMTS8, ADAP1, ADARB2, ADCYAP1R1, ADD1, ADGRB1, ADGRB3, ADGRF1, ADORA2A, AFG3L2, AGAP1, AGPAT3, AGTPBP1, AGTR1, AICDA, AIFM3, AJAP1, AK5, AKAP11, AKAP12, AKAP13, ALAS1, ALG14, ALKAL1, ALKBH3, ALX4, AMIGO2, AMOTL1, AMPD3, AMPH, ANAPC16, ANG, ANGPTL6, ANK1, ANK3, ANKDD1A, ANKK1, ANKRD44, ANKRD55, ANKRD6, ANKRD62, ANKS1B, ANO1, ANO3, ANO4, ANO7, ANO9, ANTXRL, ANXA11, ANXA13, ANXA6, ANXA9, AP3B2, APBA2, APBB2, APCDD1, APCDD1L, APOL5, ARFGEF1, ARFGEF3, ARHGAP22, ARHGAP25, ARHGAP35, ARHGEF10L, ARHGEF11, ARHGEF16, ARHGEF4, ARID1A, ARID1B, ARL8B, ARMH4, ARRB1, ASAP2, ASCL5, ASF1A, ASGR1, ASTN2, ASZ1, ATP11B, ATP2A1, ATP2B2, ATP2C2, ATP5PF, ATP6V1C2, ATP8B3, ATP9A, ATPAF1, ATXN1, AUP1, AVEN, AZIN2, B3GALT5, B3GAT1, B3GAT2, B3GNT2, B4GALNT4, BACE2, BAIAP2, BBS2, BCAT1, BCL11B, BCL9, BDKRB2, BEAN1, BFAR, BICD1, BICD2, BID, BLCAP, BMAL1, BNIP1, BPIFA1, BRCA2, BRD7, BRINP2, BRME1, BSPRY, BSX, BTBD16, BTBD3, BTNL2, C12orf56, C14orf180, C18orf21, C1orf21, C2orf81, C6, C6orf52, C7orf57, CABYR, CACNA1A, CACNA1C, CACNA1D, CACNA1H, CACNA1I, CACNA2D1, CACNA2D3, CACNA2D4, CACTIN, CADPS, CALCA, CALCR, CAMTA1, CAPN10, CAPN11, CAPZB, CARD8, CARMIL1, CARMIL2, CARS1, CASZ1, CAVIN2, CBFA2T3, CCDC127, CCDC178, CCDC50, CCDC57, CCDC6, CCDC88C, CCDC90B, CCK, CCN4, CCNJ, CCNK, CCSER1, CD109, CD163, CD207, CD209, CD226, CD244, CD274, CD37, CD5, CD81, CDC14A, CDC14B, CDC42SE2, CDCA2, CDH18, CDH22, CDH4, CDK14, CDK17, CDK4, CDK6, CDON, CECR2, CELSR1, CENPP, CEP126, CEP15, CEP290, CEP85L, CEPT1, CERS4, CERS6, CFAP100, CFAP221, CFAP44, CFAP57, CFAP65, CHAD, CHD3, CHD5, CHD8, CHLSN, CHMP4B, CHRNB4, CHRND, CHRNE, CHST1, CHST4, CHST5, CHTF8, CHUK, CIART, CILP2, CIMAP1D, CIMIP1, CIMIP2C, CKAP5, CLCN3, CLCN6, CLCN7, CLDN10, CLEC12A, CLIP1, CLMP, CLYBL, CMTM4, CNFN, CNN1, CNNM3, CNST, CNTN5, CNTNAP1, COL26A1, COL27A1, COL28A1, COL4A1, COL4A2, COL4A3, COL5A1, COL5A2, COL6A3, COL8A2, COLEC11, COPS9, CORO1B, COX6C, CPNE4, CPNE6, CPNE7, CPQ, CR1L, CREB3L1, CREB3L2, CREG2, CRELD1, CRHR2, CRYGN, CRYL1, CSMD1, CSPG5, CST6, CSTPP1, CTHRC1, CTNNA3, CTSF, CUTA, CX3CL1, CXCL16, CXCL2, CXCL9, CYB5A, CYB5R2, CYFIP1, CYFIP2, CYP2A13, CYP4F11, CYS1, CYTH3, CYTIP, DAAM2, DAB1, DAGLA, DAPK2, DAPL1, DCAF8, DCBLD1, DCLK3, DDIT4, DDO, DDX25, DEDD2, DENND11, DENND2B, DENND2D, DGKH, DIDO1, DIP2B, DIP2C, DIPK1C, DISC1, DLG2, DLGAP2, DLGAP4, DLL4, DMAC2L, DMRT1, DMTF1, DNAAF5, DNAH10, DNAH11, DNAJA4, DNAJB6, DNAJC5B, DNAL1, DOCK10, DOK4, DPP6, DPYS, DRC5, DST, DTD1, DUSP22, DUSP29, DUSP6, E2F6, EBF3, ECT2L, EDARADD, EDNRA, EFHD1, EFR3B, EGFLAM, EGFR, EHMT1, EIF4E3, EIF4G3, ELAPOR1, ELAVL1, ELFN2, ELMO2, ELMOD3, ELOVL2, ELOVL5, ELP4, EML2, EN2, ENGASE, ENOSF1, ENPP3, ENTPD1, EPB41L2, EPB41L5, EPHA1, EPHA10, EPHB2, EPHX3, EPS8L1, ERBB3, ERBB4, ERC1, ERC2, ERCC4, ERI3, ERVFRD-1, ESD, ESPNL, ESRRG, ESYT2, ETS1, ETV5, ETV6, EVI5, EYA1, FADS6, FAIM2, FAM107B, FAM110C, FAM167A, FAM174C, FAM177A1, FAM204A, FAM53B, FAM78B, FANCD2OS, FARSB, FAS, FASLG, FBLIM1, FBN2, FBXL16, FBXL7, FBXO16, FBXO27, FCHSD2, FCRL5, FER, FEZF2, FGF14, FGF9, FHAD1, FHL2, FIBCD1, FIGNL2, FKBP15, FLT4, FMN2, FN3KRP, FNBP1, FNIP2, FOS, FOXJ3, FOXK1, FOXK2, FOXL1, FOXN2, FOXP1, FOXR1, FREM1, FRMD4A, FRRS1L, FSCB, FSCN1, FZD10, GABRB1, GABRG3, GAL, GALC, GALM, GALNT18, GALNT9, GALNTL6, GARRE1, GATAD2A, GBF1, GCOM1, GDF15, GDF9, GJA3, GJB6, GLB1L2, GLDC, GLDN, GLE1, GLG1, GLI2, GLIS3, GLUL, GNA11, GNA14, GNAL, GNAO1, GNAS, GNAT1, GNG12, GNG4, GNG7, GOLGA4, GON7, GOSR2, GP5, GPA33, GPANK1, GPC5, GPCPD1, GPM6A, GPR148, GPR20, GPR25, GPR37L1, GPR75-ASB3, GPRC5A, GPSM1, GPSM3, GPX6, GRAMD2A, GRAP2, GRB14, GRID2, GRIN2A, GRIN3A, GRK6, GRM4, GRM5, GRTP1, GSG1L2, GSTP1, GTF2A1L, GTF2B, GTSF1, GUCY1B1, HABP2, HADH, HAP1, HAPLN4, HAVCR2, HBS1L, HBZ, HDLBP, HEG1, HELZ, HELZ2, HFM1, HGFAC, HHLA2, HIGD1C, HIP1R, HIRA, HIVEP3, HLA-DOA, HM13, HMCES, HMG20A, HNF4A, HNMT, HNRNPLL, HOMER3, HOXA13, HOXC12, HPCAL1, HRH1, HSD17B2, HSPA12B, HSPD1, HTR1D, HTR6, HTR7, HTRA1, HUNK, HUS1, ICE2, ICOS, IDH1, IFT140, IGF2BP1, IGF2BP2, IGF2R, IGFL4, IGSF10, IGSF11, IGSF21, IHH, IKZF1, IL10RA, IL15, IL17RD, IL1R2, IL20RB, IL23R, IL24, IL3, IMMT, INPP4A, INPP5A, INSR, IPO11, IQSEC1, IQSEC3, IQUB, IRAG2, IRAK2, IRF2, IRF2BP1, ISG20, ISL1, IST1, ITGA8, ITGAE, ITGB2, ITGBL1, ITPA, ITPR1, JPH2, JTB, KANSL1, KAZN, KCNB1, KCNC2, KCND2, KCNH3, KCNH4, KCNH7, KCNIP1, KCNIP4, KCNK3, KCNK9, KCNQ1, KCTD10, KDELR2, KDM2B, KHDC1, KIAA1217, KIF13A, KIF21B, KIF26B, KIR3DL2, KIRREL3, KLHL29, KLK3, KLK8, KLRG1, KLRG2, KPTN, KRT1, KRT7, KRT83, KRT85, KRTAP10-12, KRTAP21-3, KRTAP4-6, KRTAP5-10, KSR1, KSR2, L3MBTL1, LACTB2, LAMA2, LAMA3, LAMA5, LAMC3, LARS2, LATS2, LBP, LCLAT1, LCP1, LCP2, LDLRAD3, LEKR1, LETM2, LGALS1, LHFPL3, LIFR, LIME1, LINGO1, LMF1, LMLN, LMNB2, LMO7, LPCAT1, LPGAT1, LPO, LPP, LRAT, LRCH4, LRFN1, LRFN2, LRIG1, LRRC2, LRRC56, LSP1, LTF, LTO1, LY6G6F, LY96, LYN, LYPD1, LYRM4, MACO1, MACROD2, MAD1L1, MADCAM1, MAGI1, MAGI3, MAJIN, MAML2, MAML3, MAP2K2, MAP2K4, MAP2K5, MAP4K3, MAP4K4, MAPK4, MAPK8IP1, MARF1, MARVELD3, MAT1A, MATN3, MBP, MCC, MDN1, MED15, MEGF6, MEIOC, MEIOSIN, MEOX1, METAP1, MGMT, MIA3, MICAL3, MICB, MIEN1, MIER1, MKI67, MKLN1, MLLT10, MLLT3, MLLT6, MMEL1, MMP23B, MMP9, MOCS2, MORC1, MPDU1, MPDZ, MPP3, MPPED1, MPPED2, MPV17, MRAP2, MRC2, MRM3, MROH6, MRPL23, MRPL44, MRPS15, MRPS18B, MRRF, MSX1, MT3, MTARC1, MTCL3, MTFR1L, MTHFD1L, MTMR7, MTUS1, MUC13, MUC17, MUC4, MUC6, MUC7, MVB12B, MXI1, MYBPC1, MYEF2, MYH11, MYH2, MYH9, MYL12B, MYLIP, MYLK3, MYO16, MYO1B, MYO1E, MYO1G, MYO7B, MYOF, MYOM2, NADK2, NALF1, NANOS2, NAV2, NCKAP5, NCKAP5L, NCOR2, NDNF, NDUFS4, NDUFS6, NEK11, NEK7, NELL1, NEURL1B, NEURL3, NEURL4, NEUROD2, NEUROD4, NFATC2, NFKBID, NGLY1, NHSL1, NIPAL2, NIPBL, NKG7, NKX6-2, NLK, NME2, NODAL, NOM1, NPAP1, NPAS4, NPAT, NPPB, NR1D1, NR2C2, NR2E1, NR2F1, NRCAM, NRG1, NRGN, NRIP2, NRXN3, NSG1, NSMCE2, NTF3, NTN5, NTRK1, NTRK3, NUCLEOLIN, NUDT14, NUDT4, NUP153, NXN, NXPH1, NXT1, OBI1, ODAD2, OGDH, OGDHL, OGFOD3, OGFRL1, OLFM3, OLR1, OR4K17, OR51A2, OR51B2, OR51B5, OTOS, OTULINL, P2RX5, P3H2, P4HA3, PA2G4, PABPC3, PACRG, PACS1, PACSIN1, PADI4, PAOX, PAPPA, PAQR5, PARD3, PARD6G, PASK, PATL1, PAX5, PAX8, PC, PCBD2, PCDH17, PCDHA6, PCDHAC2, PCDHB12, PCDHGA4, PCSK5, PDCD4, PDE10A, PDE1A, PDE2A, PDE8A, PDK1, PDLIM1, PDLIM7, PEBP1, PEDS1, PERM1, PEX2, PEX5L, PFAS, PFN3, PGAM1, PGLYRP2, PHACTR3, PHF20, PHLDB3, PHTF2, PI16, PID1, PIK3CD, PIMREG, PISD, PITPNM3, PKDREJ, PKIB, PLAGL1, PLAT, PLBD1, PLCB1, PLCE1, PLCG1, PLCG2, PLCH2, PLD2, PLD5, PLEC, PLEKHA7, PLEKHB1, PLEKHG4, PLEKHG5, PLPP2, PLPPR5, PLXNA4, PLXNB2, PLXNC1, PNP, PNPLA6, POGZ, POLE2, POLN, POLR2C, POU5F1, PPARD, PPARG, PPFIA2, PPFIA3, PPFIBP2, PPIF, PPIL3, PPL, PPP1CC, PPP1R14A, PPP1R37, PPP2R2C, PPP2R5C, PRAC1, PRAP1, PRDM16, PRDM6, PRELID3B, PREX1, PRKAG2, PRKCA, PRKCE, PRKG1, PRKN, PROK2, PRR15L, PRR23A, PRR35, PRRC2A, PRRT1, PRSS22, PRTG, PSD3, PSKH2, PSMD13, PSMD9, PSMG3, PTCD2, PTCH1, PTGER4, PTGFRN, PTK7, PTPN1, PTPN2, PTPRD, PTPRE, PTPRF, PTPRH, PTPRJ, PTPRM, PTPRN2, PTPRS, PTPRU, PUM1, PXDN, PXN, PYGL, PYM1, PZP, RAB20, RAB27A, RAB32, RAB3B, RAB40B, RAB40C, RABGAP1L, RAD50, RAD51B, RADIL, RALGDS, RAPGEF6, RASA3, RASAL1, RASAL2, RASIP1, RASL12, RASSF8, RBFOX1, RBFOX3, RBMS3, RBPMS, RC3H1, RCAN1, RCAN2, RELB, RERE, RET, RETREG1, REV1, RFC4, RFFL, RGMB, RGS12, RGS6, RHOC, RHOF, RHOH, RIC3, RIF1, RIMBP2, RIN2, RIN3, RIPK1, RIPOR1, RNASE9, RNASEH2B, RNASET2, RNF103, RNF112, RNF126, RNF169, RNF170, RNF224, RNF32, RNMT, ROR2, RPE65, RPH3A, RPL38, RPRD2, RPS3A, RPS6KA2, RPS6KA5, RPS8, RPTOR, RRAD, RRAS2, RSBN1L, RTF1, RTRAF, RTTN, RWDD2B, RYBP, SACS, SALL3, SAMD11, SBK2, SCARA5, SCN10A, SCNM1, SCRT1, SDCCAG8, SDK1, SEL1L3, SELENON, SEMA4A, SEPSECS, SERTM1, SETD1A, SETMAR, SFRP1, SGCB, SGMS2, SGPP2, SH2B2, SH3BP4, SH3PXD2A, SH3RF3, SHANK2, SHB, SHCBP1, SHD, SHISAL2B, SHLD1, SHOX2, SIDT2, SIGLEC15, SIM2, SIT1, SIX6, SKI, SLC12A8, SLC13A3, SLC13A4, SLC13A5, SLC22A15, SLC22A3, SLC23A2, SLC24A4, SLC25A2, SLC25A21, SLC25A25, SLC25A26, SLC25A48, SLC26A4, SLC28A1, SLC29A2, SLC29A3, SLC30A8, SLC35D2, SLC35F1, SLC43A2, SLC44A4, SLC45A4, SLC47A1, SLC5A8, SLC5A9, SLC6A1, SLC6A11, SLC6A12, SLC6A19, SLC6A2, SLC6A20, SLC6A3, SLC6A6, SLC7A11, SLC7A6, SLC8B1, SLC9A9, SLCO3A1, SLIT1, SLIT2, SLITRK1, SLN, SMIM12, SMIM19, SMIM35, SMIM43, SMPD3, SNPH, SNRPN, SNTG1, SNTG2, SNX29, SNX31, SOCS7, SOHLH1, SORBS3, SORCS2, SOST, SPATA13, SPATA17, SPATA33, SPECC1, SPINK2, SPIRE2, SPN, SPNS1, SPO11, SPP2, SPRTN, SPTAN1, SPTBN4, SPX, SRGAP3, SRMS, SRPK1, SRPK2, SRRM3, SRRM4, SRSF4, SSBP2, ST8SIA3, STIM1, STK24, STK25, STK39, STK40, STMN3, STON1-GTF2A1L, STPG3, STRADB, STRIP1, STX8, STXBP6, SULT1B1, SV2B, SYBU, SYDE1, SYK, SYN2, SYNDIG1, SYNDIG1L, SYNJ2, SYNPO2, SYT13, SYT2, TACC1, TADA1, TAFA3, TAFA5, TAPT1, TBC1D14, TBC1D16, TBC1D22B, TBC1D2B, TBC1D9, TBCD, TBL1XR1, TBPL2, TBR1, TBX15, TBX3, TCP11L2, TDRD12, TEAD1, TECPR2, TENM2, TENM4, TESMIN, TESPA1, TEX101, TEX29, TEX30, TFAP2A, TFAP2B, TFAP4, TFF2, TFPT, TFRC, TGFB1, TGFBR2, THEMIS, THOC5, TIA1, TIGD5, TIPE3, TLE2, TLE4, TLL1, TLR10, TLR9, TM4SF1, TM4SF5, TM9SF4, TMC1, TMC6, TMC8, TMED5, TMEM109, TMEM132D, TMEM132E, TMEM168, TMEM233, TMEM248, TMEM259, TMEM260, TMEM44, TMEM61, TMEM63A, TMEM64, TMEM68, TMEM87B, TMIGD3, TMX1, TNFAIP8, TNFRSF1A, TNFSF14, TNIK, TNN, TNNT2, TNR, TNS3, TNXB, TP73, TPBG, TPCN2, TPD52L1, TPRX1, TRABD2A, TRAPPC9, TRDMT1, TRIM2, TRIM29, TRIM55, TRIM60, TRIM9, TRIML2, TRIP12, TRPC4, TRPM1, TRPM2, TSHZ2, TSKS, TSPAN14, TSPAN33, TSPAN4, TSPAN9, TTBK1, TTC39A, TTC7B, TTC9, TUB, TXLNA, TXNL4A, TYK2, TZMP1, UACA, UBAP1, UBE2D3, UBE3A, UBR3, UBXN10, UCN, UCN3, UGGT1, UMOD, UNC5D, UQCRC2, UQCRH, URGCP, URI1, USH1C, USP10, USP2, USP24, USP36, UTP4, UVRAG, UXS1, VAT1L, VAV2, VAX1, VIRMA, VIT, VPS51, VRK1, VRTN, VSTM2B, VSTM2L, VWA3B, VWA5B1, VWA5B2, WARS1, WASF2, WASF3, WDFY1, WDFY3, WDPCP, WDR25, WDR26, WDR37, WDR54, WDR7, WDR70, WDR81, WDR88, WFDC12, WIPI1, WIZ, WLS, WNT10B, WSB1, WWOX, XPR1, XXYLT1, YAE1, YBX3, YWHAE, ZBTB4, ZBTB46, ZBTB7C, ZBTB9, ZC2HC1B, ZC3H13, ZC3HAV1L, ZCCHC14, ZCCHC24, ZCCHC9, ZDHHC7, ZEB2, ZFAND3, ZFAND4, ZFYVE27, ZMIZ2, ZNF205, ZNF239, ZNF311, ZNF333, ZNF335, ZNF337, ZNF366, ZNF462, ZNF521, ZNF547, ZNF577, ZNF608, ZNF837, ZNF875, ZYG11A
Column: 13148_2023_1438_MOESM2_ESM.xlsx-Supplementary_Table_1-Unnamed_7
Caption: history based on methylation at a subset of smoking-associated CpGs [34]. This analysis identified **2**  Additional file 2: Supplementary Tables

Genes (455): A1CF, ABHD17A, ACAN, ADAMTS2, ADARB2, ADD1, ADGRB3, ADGRE5, AFG3L2, AGAP1, AGTPBP1, AKAP11, AKAP13, ALG14, ALKAL1, ALKBH3, ANK1, ANK3, ANKK1, ANO1, ANO3, ANO9, ANXA11, AP3B2, APCDD1, APCDD1L, ARFGEF3, ARHGAP35, ARL8B, ASAP2, ASZ1, ATP2C2, ATXN1, B3GAT1, BACE2, BBS2, BCL9, BDKRB2, BICD2, BID, BSPRY, BTBD3, C6, CABYR, CACNA1A, CACNA2D1, CACNA2D3, CACTIN, CALCR, CAMTA1, CAPN10, CAPZB, CARMIL1, CARS1, CASZ1, CAVIN2, CCDC127, CCDC50, CCDC90B, CCN4, CCNK, CCSER1, CD207, CD274, CDH22, CDH4, CDK4, CECR2, CEP126, CEP15, CEP290, CERS6, CFAP57, CHD5, CHD8, CHLSN, CHRNE, CHST4, CHST5, CHUK, CILP2, CIMIP1, CKAP5, CLMP, CMTM4, CNFN, CNN1, CNTNAP1, COL26A1, COL28A1, COL4A3, COL5A2, COL6A3, COL8A2, COLEC11, COPS9, COX6C, CREB3L1, CRELD1, CRHR2, CRYGN, CRYL1, CSMD1, CSTPP1, CX3CL1, CXCL16, CYB5A, CYS1, CYTH3, DAAM2, DAB1, DDO, DEDD2, DENND11, DENND2B, DENND2D, DIP2B, DIP2C, DLGAP4, DLL4, DNAH11, DNAJC5B, DOK4, DTD1, EFHD1, EGFLAM, EGFR, EIF4E3, ELP4, EN2, ENGASE, ENTPD1, EPB41L5, EPHA1, EPS8L1, ERC1, ERCC4, ERI3, ETV5, FAIM2, FAM204A, FAM78B, FBN2, FBXL7, FER, FGF9, FHAD1, FIGNL2, FKBP15, FMN2, FOXK2, GABRG3, GAL, GALNTL6, GCOM1, GDF9, GLDC, GLIS3, GNAT1, GNG7, GOSR2, GPA33, GPM6A, GPR37L1, GRB14, GRM4, GRTP1, GTSF1, HDLBP, HEG1, HELZ, HELZ2, HGFAC, HIP1R, HIVEP3, HLA-DOA, HMG20A, HOMER3, HOXC12, HPCAL1, HRH1, HTR1D, HUNK, IGF2BP1, IGFL4, IGSF11, IGSF21, IL17RD, IL1R2, IPO11, IQSEC3, IRAK2, ISL1, ITPA, KAZN, KCTD10, KDELR2, KIAA1217, KIF26B, KIRREL3, KLHL29, L3MBTL1, LACTB2, LAMA2, LAMC3, LCLAT1, LMO7, LPCAT1, LPO, LRAT, LRFN1, LRFN2, LRIG1, LRRC2, LYN, LYRM4, MACROD2, MAGI1, MAGI3, MAJIN, MAML3, MAP2K2, MAPK4, MAPK8IP1, MBP, MDN1, METAP1, MGMT, MICAL3, MKLN1, MLLT10, MMEL1, MORC1, MPDZ, MPPED1, MPPED2, MRRF, MSX1, MUC6, MXI1, MYL12B, MYLK3, NADK2, NANOS2, NAV2, NCKAP5, NCKAP5L, NEUROD2, NFKBID, NOM1, NPAT, NPPB, NR2E1, NRG1, NRGN, NRXN3, NSMCE2, OBI1, OGDHL, OGFRL1, OR4K17, OTOS, PABPC3, PACSIN1, PADI4, PAOX, PAQR5, PAX5, PCBD2, PCDHA6, PCDHAC2, PCDHB12, PDE10A, PDE1A, PDE2A, PDLIM7, PERM1, PEX5L, PFAS, PIMREG, PISD, PLAGL1, PLCH2, PLD2, PLPPR5, PLXNA4, PLXNB2, PLXNC1, POLE2, PPFIA3, PPFIBP2, PPP1R14A, PPP1R37, PPP2R5C, PRAC1, PRAP1, PRDM16, PRDM6, PRKAG2, PRKCE, PRKG1, PRKN, PRR15L, PRR35, PRTG, PSKH2, PTPRD, PTPRM, PTPRN2, PZP, RABGAP1L, RAPGEF6, RASA3, RASL12, RBMS3, RC3H1, RERE, RET, REV1, RGMB, RGS12, RIC3, RIF1, RIN2, RIPOR1, RNASEH2B, RNF103, RNF224, ROR2, RPH3A, RPRD2, RPS6KA5, RPTOR, RRAD, RRAS2, RSBN1L, RTF1, RTTN, SACS, SDCCAG8, SEMA4A, SERTM1, SGCB, SGPP2, SH3BP4, SH3PXD2A, SHCBP1, SIM2, SIX6, SLC12A8, SLC13A3, SLC13A4, SLC13A5, SLC22A3, SLC24A4, SLC25A21, SLC28A1, SLC30A8, SLC35F1, SLC5A8, SLC5A9, SLC6A1, SLC6A12, SLC6A19, SLC6A2, SLIT2, SLN, SMIM12, SMIM19, SMIM35, SMPD3, SNPH, SNRPN, SNTG1, SNTG2, SNX29, SNX31, SORCS2, SOST, SPATA13, SPATA17, SPINK2, SPIRE2, SPN, SPO11, SRMS, SRPK2, SSBP2, ST8SIA3, STMN3, SULT1B1, SV2B, SYDE1, TAPT1, TBR1, TBX15, TECPR2, TENM2, TESMIN, TESPA1, TFRC, THEMIS, TIPE3, TLE2, TLL1, TM4SF5, TM9SF4, TMC6, TMC8, TMEM132D, TMEM260, TMEM61, TNN, TNR, TNXB, TP73, TPBG, TPRX1, TRIM29, TRIM55, TRIM60, TRIML2, TRIP12, TRPC4, TRPM1, TRPM2, TSHZ2, TSKS, TSPAN14, TTC39A, TUB, UCN3, UGGT1, URGCP, USP24, USP36, UXS1, VAV2, VPS51, VRK1, VSTM2L, VWA3B, WASF2, WDR25, WDR26, WDR81, YBX3, ZBTB7C, ZC3H13, ZCCHC24, ZFAND4, ZFYVE27, ZNF311, ZNF577, ZNF837
Column: 13148_2023_1438_MOESM2_ESM.xlsx-Supplementary_Table_1-Unnamed_9
Caption: history based on methylation at a subset of smoking-associated CpGs [34]. This analysis identified **2**  Additional file 2: Supplementary Tables

Genes (357): AASS, ABCA4, ABTB2, ACRBP, ADAMTS16, ADAP1, ADARB2, ADGRF1, ALX4, ANK1, ANK3, ANKDD1A, ANKRD44, ANKRD6, ANO3, ANO4, AP3B2, APCDD1L, ARFGEF1, ARFGEF3, ARHGEF16, ARL8B, ARMH4, ATP2C2, B4GALNT4, BCL9, BEAN1, BRCA2, BTNL2, C1orf21, CACNA2D3, CACNA2D4, CAMTA1, CAPZB, CARMIL1, CCDC127, CCDC57, CCDC6, CCDC88C, CCDC90B, CCK, CDH4, CDK4, CDON, CECR2, CFAP221, CHD5, CHMP4B, CHRNE, CHST1, CHST5, CHUK, CIART, CILP2, CIMAP1D, CLYBL, CNTNAP1, COL28A1, COL4A1, COL4A2, COL5A1, COL5A2, COPS9, COX6C, CPNE6, CR1L, CREB3L2, CREG2, CRYL1, CSMD1, CYFIP1, CYTH3, DAAM2, DAB1, DAPK2, DDIT4, DEDD2, DIP2B, DIP2C, DNAAF5, DNAH10, DNAJB6, DNAJC5B, DNAL1, DOK4, DTD1, DUSP22, EBF3, EFHD1, EGFLAM, EHMT1, ELOVL2, ELOVL5, ENGASE, EPB41L5, ERC2, ERCC4, ESPNL, ESYT2, EVI5, FAM167A, FAM53B, FARSB, FBXL16, FBXL7, FBXO16, FCHSD2, FER, FHAD1, FIGNL2, FMN2, FNIP2, FOS, FOXK1, FOXK2, FOXP1, FOXR1, FRMD4A, FSCN1, GABRG3, GALNT9, GARRE1, GATAD2A, GBF1, GJA3, GLB1L2, GLI2, GNA11, GNAO1, GNG12, GNG7, GPA33, GPR25, GPSM3, GPX6, GRID2, GRM5, GRTP1, GTF2B, GTSF1, HADH, HFM1, HIRA, HTR1D, IFT140, IGF2R, IGSF10, IGSF21, IHH, IKZF1, IL17RD, INPP5A, IQSEC1, IQUB, IRF2, ISG20, ITGAE, JTB, KCTD10, KIF26B, KLHL29, KRT83, KRT85, KSR1, LAMA5, LATS2, LCP1, LDLRAD3, LETM2, LMF1, LMNB2, LMO7, LPCAT1, LPP, LRAT, LRFN1, LRIG1, MACO1, MAML2, MAML3, MAP2K2, MAP2K4, MARF1, MAT1A, MEGF6, MGMT, MICB, MKLN1, MLLT3, MLLT6, MMEL1, MPDZ, MRM3, MROH6, MRPL23, MRPS18B, MSX1, MT3, MTCL3, MTHFD1L, MTMR7, MUC6, MVB12B, MYO16, MYO1G, MYO7B, MYOM2, NEUROD4, NFATC2, NHSL1, NIPAL2, NKX6-2, NLK, NPAP1, NR2E1, NR2F1, NRG1, NSMCE2, NUDT14, NXN, NXPH1, OGFRL1, OR51A2, PABPC3, PACSIN1, PAQR5, PARD3, PASK, PAX5, PCDH17, PDLIM1, PFN3, PIK3CD, PISD, PLCE1, PLCG2, PLEKHA7, PLXNB2, PLXNC1, PPFIBP2, PPIF, PPP2R2C, PREX1, PRKAG2, PRKCA, PRKCE, PRKG1, PRRC2A, PRSS22, PRTG, PSD3, PXDN, RAB27A, RAB40C, RADIL, RASA3, RASAL1, RBFOX3, RCAN2, RETREG1, RGMB, RGS6, RIMBP2, RIN3, RIPOR1, RNASEH2B, RNF103, RPS6KA2, RSBN1L, RTF1, RTTN, SACS, SALL3, SAMD11, SDCCAG8, SDK1, SGMS2, SGPP2, SH2B2, SH3PXD2A, SH3RF3, SHANK2, SIDT2, SIM2, SIX6, SKI, SLC12A8, SLC29A3, SLC35F1, SLC43A2, SLC44A4, SLC5A8, SLC6A1, SLC6A11, SLC7A11, SLITRK1, SMPD3, SNPH, SNTG1, SNTG2, SNX29, SORCS2, SPTBN4, SRPK1, SRRM3, SRRM4, ST8SIA3, STIM1, STXBP6, SYNJ2, TADA1, TBC1D16, TBC1D9, TBCD, TBX15, TEAD1, TECPR2, TFAP2A, TFAP2B, TFPT, TMC1, TMC8, TMEM132D, TMX1, TNFRSF1A, TNS3, TNXB, TP73, TRIM29, TRIML2, TRPM1, TSHZ2, TTBK1, TTC7B, TYK2, UACA, UBE3A, UBR3, UNC5D, USP10, USP2, USP36, UVRAG, VIT, VRK1, WDFY1, WDR37, WIPI1, WWOX, ZBTB46, ZC3H13, ZCCHC14, ZNF333, ZNF337, ZNF608, ZNF875, ZYG11A
Column: 13148_2023_1438_MOESM2_ESM.xlsx-Supplementary_Table_2-Supplementary_Table_2_Overlapping_genes_with_Mehta_et_al_2019
Caption: history based on methylation at a subset of smoking-associated CpGs [34]. This analysis identified **2**  Additional file 2: Supplementary Tables

Genes (99): ACRBP, ADGRF1, APCDD1L, ARFGEF3, ARHGEF16, ATP2C2, BEAN1, BRCA2, CACNA2D3, CACNA2D4, CCK, CDK4, CFAP221, CHRNE, CHST1, CHUK, CIART, COL5A2, COX6C, CR1L, CRYL1, DAAM2, DDIT4, DIP2B, DOK4, EFHD1, ELOVL2, ELOVL5, ERCC4, FAM53B, FARSB, FBXL16, FBXO16, FCHSD2, FER, FSCN1, GJA3, GLB1L2, GPA33, GPSM3, GRM5, GRTP1, IGSF21, IL17RD, IQSEC1, IQUB, IRF2, ISG20, LAMA5, LMNB2, LRAT, MACO1, MAP2K4, MEGF6, MLLT3, MMEL1, MRPL23, MUC6, MYO1G, NR2F1, NXPH1, OGFRL1, PABPC3, PFN3, PLCE1, PPFIBP2, PREX1, PRSS22, RNASEH2B, RNF103, SALL3, SDCCAG8, SH3PXD2A, SIDT2, SIX6, SLC29A3, SLC35F1, SLC5A8, SLC6A1, SLC7A11, SNPH, SNTG1, SORCS2, SRRM3, STIM1, STXBP6, TBC1D9, TMEM132D, TNFRSF1A, TNXB, TRPM1, TTBK1, UBE3A, VIT, WDR37, WIPI1, ZC3H13, ZNF608, ZNF875
Column: 13148_2023_1438_MOESM2_ESM.xlsx-Supplementary_Table_3-Supplementary_Table_3_Overlapping_genes_with_validated_direction_of_effect_with_Mehta_et_al_2019
Caption: history based on methylation at a subset of smoking-associated CpGs [34]. This analysis identified **2**  Additional file 2: Supplementary Tables

Genes (1021): AAAS, AARS1, ABCC4, ABHD17A, ABLIM1, ABR, ACAD9, ACAP3, ACAT1, ACOT7, ACOX3, ACRV1, ACSL6, ACSS2, ACTL6A, ADAMTSL1, ADARB2, ADD1, ADD2, ADGRF1, ADK, ADM, AFG1L, AFG3L2, AGAP1, AGO2, AGPAT4, AHRR, AKAP13, ALDH18A1, ALDOA, ALOX12, ALOX15B, AMBRA1, AMMECR1L, AMPH, ANAPC4, ANGEL1, ANK1, ANK3, ANKH, ANKRD31, ANKRD52, ANO10, ANO3, ANO9, AP1B1, AP3B1, AP3M1, APCDD1L, ARFGAP1, ARGFX, ARHGAP1, ARHGAP23, ARHGEF1, ARID2, ARL1, ARL6IP1, ARMC7, ARSB, ARSG, ASAH1, ASAP1, ASCC3, ASTL, ASZ1, ATAD5, ATF1, ATL3, ATP11A, ATP11B, ATP5F1A, ATP6V0A2, ATP8A2, ATXN1, ATXN2L, AUTS2, AVL9, AVPI1, AZI2, B3GALT4, B3GLCT, B3GNT7, B4GALT2, B4GALT3, B9D1, BACE1, BARD1, BBS2, BCAS3, BCL10, BCL9, BHLHE40, BHMT, BIN1, BIRC5, BIRC6, BLCAP, BLOC1S6, BNIP3, BOC, BORCS6, BRD4, BRI3BP, BSN, BSPRY, BTBD3, BTBD7, BUB1B, C11orf24, C1QTNF3, C1orf94, C2orf15, C3orf80, C6, C7orf57, CA1, CABCOCO1, CABYR, CACNA1A, CACNA1D, CACNA1E, CACNA1G, CACNA1H, CACYBP, CALML5, CAMKMT, CAPN10, CAPN8, CARS1, CAST, CATSPER3, CATSPERG, CAVIN1, CBFA2T3, CCDC127, CCDC134, CCDC158, CCDC88C, CCM2, CCNY, CCSER1, CCT4, CD163, CD200, CDADC1, CDC42BPB, CDNF, CDO1, CECR2, CEMIP2, CENPH, CENPQ, CEP104, CEP68, CFAP299, CFAP410, CFAP97, CHADL, CHCHD3, CHD4, CHRNE, CHST4, CHUK, CIB4, CKAP5, CLEC19A, CLEC6A, CLIC1, CLIP1, CLMP, CLSTN1, CNDP1, CNFN, CNNM2, CNPY1, CNST, COBLL1, COL11A2, COL4A1, COL4A2, COL4A3, COL6A3, COL8A2, COLQ, COMMD6, COX6C, COXFA4, CPA1, CPE, CPNE1, CRACD, CRACR2A, CRADD, CREB3L2, CRELD1, CRLS1, CRY1, CRY2, CRYGN, CRYM, CS, CSNK1G2, CSRNP2, CSRP2, CSTF3, CTBP1, CTNNA2, CTNND1, CTSF, CUEDC2, CUTA, CX3CL1, CYB561, CYB5B, CYCS, CYP1A1, CYP27B1, CYP4F22, DAB1, DAZAP2, DBI, DBT, DCAF8, DDB2, DDX19B, DDX25, DDX31, DDX56, DDX6, DDX60L, DEDD2, DENND1B, DENND3, DENND5B, DEPDC1, DGKI, DHX16, DHX8, DIDO1, DIP2C, DISC1, DLG2, DLGAP4, DLL4, DMXL2, DNAAF10, DNAH11, DNAH17, DNM3, DNMT1, DOCK9, DOLPP1, DONSON, DPP3, DPYSL4, DR1, DSG1, DUSP11, DUSP14, DXO, DYNC2I1, DYNLT1, DZIP1L, EBF4, ECH1, ECI2, EEF1A2, EFCC1, EFHC1, EGFLAM, EGFR, EGLN1, EHMT2, EIF2B3, EIF3M, ELMO2, ELMOD3, ELP5, EMSY, EN2, ENPP1, ENPP3, ENSA, ENTPD1, EPB41L5, EPG5, EPHB2, EPM2AIP1, ERBIN, ERC1, ERICH1, ESD, ESYT1, EXD1, EYA1, FAAP20, FABP6, FADS2, FAH, FAM204A, FAM78B, FANCM, FASTKD4, FAXDC2, FBRSL1, FBXL22, FBXL5, FBXL7, FBXO11, FBXO31, FBXO32, FBXO34, FCHSD2, FER, FEZ2, FHAD1, FHIP1A, FIGNL2, FKBP10, FKBP11, FKBP15, FLOT1, FNBP1L, FNDC3A, FOSL1, FOXP1, FOXP4, FOXRED2, FSD1, FST, FTH1, FTL, FTMT, FUT8, FXR2, G3BP2, GABRG3, GAD1, GALK1, GALNT1, GALNT7, GALR1, GAPVD1, GBGT1, GCN1, GCOM1, GCSH, GDAP2, GEMIN7, GFRA2, GGA3, GGT7, GHRH, GIGYF2, GIT2, GLB1L2, GLCE, GLIS3, GLOD4, GMDS, GNA12, GNA15, GNAI3, GNAO1, GNB1, GNG7, GNPDA1, GNS, GOLGA3, GOLGA4, GOT2, GP5, GPA33, GPANK1, GPC1, GPR37, GPR37L1, GPS2, GRAMD2B, GRB14, GSTM4, GSTO2, GTF3C2, GTPBP1, GYG1, GYS2, H2AJ, H3C12, HAP1, HAT1, HDAC9, HELZ, HELZ2, HERPUD2, HEXD, HIGD1C, HILPDA, HIP1R, HIVEP1, HIVEP3, HLA-DOA, HLCS, HNRNPA3, HNRNPH3, HOMER3, HOMEZ, HOXC13, HPD, HRH1, HSF2BP, ICAM1, ICAM2, IDE, IDUA, IFFO1, IFIT5, IFRD2, IFT81, IGF2R, IGFBP5, IGSF11, IL17D, IL17RD, IL17REL, IL18, IL1R2, IL21R, ILKAP, IMPA2, INO80D, INPP4B, INSL5, INSR, INTS8, IPO11, IQCK, IQSEC1, IRAK2, IRF2, IRS1, ISG20, ITGA2, ITPA, ITPR2, ITPR3, ITPRID1, ITPRIPL1, KAT6B, KATNB1, KCNAB2, KCNB1, KCNG1, KCNH7, KCNIP4, KCNK18, KCTD4, KCTD9, KDELR2, KDM3A, KEAP1, KIAA1217, KIF17, KIF3A, KIF6, KIF7, KIFC1, KLC4, KLHDC10, KLHDC2, KLHL3, KLHL30, KNOP1, KRI1, KRT85, L3MBTL1, LAMTOR5, LARP1, LARP4B, LARP7, LCLAT1, LCP1, LGALS7, LHFPL2, LIMK2, LIX1L, LLGL2, LPAR5, LPCAT1, LPIN3, LPP, LRAT, LRFN1, LRFN3, LRIG1, LRRC1, LRRC20, LRRC31, LRRC43, LRRC4B, LRRFIP2, LSM10, LTBP4, LY9, LYN, LYPD1, LYPLAL1, LYRM4, LYSMD1, LZTS2, MACO1, MAD1L1, MAD2L1BP, MAEA, MAGI1, MAGI3, MAJIN, MAML3, MAP1LC3B2, MAP2K5, MAP3K1, MAPK4, MAPK6, MAPK8IP3, MAPRE2, MAST1, MAST3, MCC, MCF2L, MCTP1, MDC1, MDN1, MEAK7, METTL17, MFAP5, MFF, MFN2, MFSD6L, MGAT3, MGMT, MIER1, MIER3, MINPP1, MKI67, MKLN1, MLLT10, MLLT3, MMP2, MMP28, MNAT1, MOBP, MORC1, MORF4L1, MORN2, MOSPD3, MPC1, MPPED2, MPST, MPZL1, MRGPRF, MRPL12, MRPL20, MRPL47, MRRF, MTFMT, MTFR1L, MTG1, MTG2, MTHFD1L, MUC21, MUL1, MVB12B, MXD3, MYEOV, MYLK3, MYO1D, MYT1, NAAA, NADK2, NAGLU, NAT1, NAT10, NAXD, NCALD, NCKAP5L, NCOA2, NCOA3, NDUFA6, NDUFS6, NEIL1, NEIL2, NEK6, NELFA, NELFB, NEUROD2, NFASC, NFE2L3, NFIB, NFXL1, NGDN, NGEF, NIPAL2, NKAIN3, NLK, NME6, NOL10, NOM1, NOSIP, NPAS2, NPHP4, NR2E1, NRGN, NRP1, NRXN3, NSMAF, NSMCE2, NSUN2, NT5C, NTNG2, NTPCR, NUAK1, NUDT3, NUP153, NUP43, NUP93, NXN, NYAP1, OBI1, OGFRL1, OLFM3, OR2C3, OR6K6, OSBPL8, OXSR1, PABPC4, PACSIN2, PANK2, PARD3B, PARD6G, PARP1, PARP11, PARVB, PAX4, PCED1B, PCK2, PCMTD1, PCSK7, PDCD6IP, PDE10A, PDE4B, PDE4DIP, PDGFD, PDPK1, PDZD8, PEPD, PEX5L, PFAS, PFDN6, PHACTR3, PHF21B, PHF7, PHTF2, PIGH, PIGV, PIMREG, PKLR, PLCH2, PLD1, PLEC, PLEKHM3, PLK4, PLOD1, PLXDC2, PLXND1, PMF1, PML, PNPLA1, PNPLA6, PNPLA7, POLR2G, PON3, POU2AF3, POU2F1, POU3F2, POU4F1, PPFIBP2, PPIL1, PPIP5K2, PPM1G, PPP1R3E, PPP2CA, PPP2R1A, PPP2R5C, PRAC1, PRDM12, PRDM16, PRELID2, PRKCG, PRKCZ, PRKDC, PRKN, PROCR, PROSER2, PRPF3, PRR15L, PRTG, PSD3, PSKH2, PSMA5, PSMB6, PSMD9, PSMF1, PTN, PTPDC1, PTPN4, PTPN9, PTPRJ, PTPRM, PTPRN2, PTPRU, PURG, PZP, RABEP1, RABGAP1, RABGAP1L, RABIF, RAD51B, RAD9A, RANBP2, RAPGEF6, RASA3, RASAL2, RASGRP2, RASSF4, RBFA, RBM25, RBPMS, RC3H1, RCE1, RCN3, RD3, RDX, REEP6, RER1, RETREG2, RGL2, RGS12, RHOC, RIC3, RIMS1, RIN2, RIN3, RIPOR2, RNASEH2B, RNF111, RNF138, RNF19B, RNF25, RP1L1, RPAP1, RPF1, RPL27A, RPS27A, RPS6KA2, RPTOR, RRBP1, RSBN1L, RTL6, RUFY1, RWDD1, SACK1D, SACM1L, SALL2, SAMD13, SASS6, SAV1, SAXO6, SBNO2, SCARA5, SCD5, SCFD1, SCLY, SCNM1, SDK2, SEC24A, SEC31A, SENP6, SETBP1, SF3B2, SF3B5, SFMBT2, SGCB, SGPL1, SH3BP2, SH3BP4, SH3RF3, SHISA6, SHOX2, SHPK, SIKE1, SIT1, SLA, SLC13A3, SLC16A12, SLC23A2, SLC24A4, SLC25A28, SLC25A40, SLC2A13, SLC33A1, SLC35D1, SLC35E3, SLC35F1, SLC37A2, SLC38A10, SLC39A9, SLC43A1, SLC44A4, SLC44A5, SLC4A5, SLC5A8, SLC6A19, SLC8A3, SLC9A8, SLCO4C1, SLF2, SLIT2, SLK, SLN, SMAD4, SMAD7, SMARCA4, SMARCE1, SMG5, SMG7, SMIM19, SMIM29, SMPD3, SNN, SNRPA1, SNRPN, SNTG1, SNX24, SNX29, SNX31, SORBS2, SORBS3, SORCS1, SORCS2, SP1, SP100, SPATA17, SPATA33, SPATS2L, SPECC1, SPG11, SPINK2, SPINT1, SPPL3, SPRED1, SPTBN1, SRD5A3, SRPK2, SSH2, ST18, ST6GALNAC4, STAG3, STARD13, STARD9, STAT1, STK3, STK40, SUCO, SULT1B1, SUMF1, SV2B, SYDE1, SYNE1, TAB1, TAF2, TAGAP, TASOR2, TBC1D16, TBC1D30, TBK1, TBX15, TCF7L2, TCIRG1, TDRD1, TDRKH, TEC, TERT, TET3, TFAP4, TG, TGFBI, THBS3, THEMIS, THOC7, TIAM2, TIMP4, TIPARP, TJP3, TLR6, TM4SF5, TM9SF4, TMED4, TMEM117, TMEM121B, TMEM132D, TMEM181, TMEM217, TMEM243, TMEM248, TMEM250, TMEM33, TMEM38A, TNFAIP3, TNFAIP8, TNIP2, TNN, TOX2, TP53BP2, TP73, TPBG, TPGS1, TPM1, TRAIP, TRIM25, TRIM26, TRIM46, TRIM5, TRIM55, TRIM60, TRIO, TROAP, TRPM1, TRRAP, TSHZ2, TSKS, TSPAN14, TSPAN4, TSSC4, TTC21B, TTC39C, TTLL1, TTYH2, TUB, TUBD1, TUBGCP2, TUBGCP4, TULP4, TUT7, TWIST1, UBE2E2, UBE2J1, UBE3B, UBL3, UBXN4, UFD1, UGT1A1, UNC45A, URGCP, URM1, USF1, USP36, USP49, UST, UVSSA, UXS1, VAMP2, VAV2, VDAC2, VGLL3, VPS28, VSNL1, VSTM2B, VTI1B, WARS2, WDR19, WDR26, WDR81, WDR82, WDR89, WDR90, WIZ, WNK2, WRAP73, WRNIP1, WWC1, XKR7, YBX2, YBX3, YWHAE, ZC3H13, ZCCHC2, ZCCHC24, ZDHHC21, ZDHHC7, ZFAND4, ZFYVE26, ZMIZ2, ZNF20, ZNF333, ZNF385A, ZNF407, ZNF418, ZNF428, ZNF433, ZNF480, ZNF511, ZNF521, ZNF671, ZNF688, ZNF709, ZNF749, ZNF768, ZNF785, ZNF837, ZSCAN10, ZSWIM6
Column: 13148_2023_1438_MOESM2_ESM.xlsx-Supplementary_Table_6-Unnamed_3
Caption: history based on methylation at a subset of smoking-associated CpGs [34]. This analysis identified **2**  Additional file 2: Supplementary Tables

Paper: PMC9921068 (part 1 of 2)
